Paper: PMC3323462
Source: Rummagene, which extracts columns of genes from supplementary tables. Genes are given as human symbols even where the study used another organism, and not in the table's order.

Column: 1752-0509-6-9.pdf-12-EX_for
Genes (6): ALDH1L1, CS, EDA, NCR3, PFN2, PRODH
